Paper: PMC6559955
Gene lists read by software from the paper's tables and supplementary files (Rummagene). Names were converted to human gene symbols, whatever the organism studied; row order is not kept.

Column: 41467_2019_10461_MOESM21_ESM.xlsx-Blatt1-gene_SNP
Caption: Supplemental Data 18
Genes (5): PRR12, LMX1A, IRX4, SLC38A10, BABAM2

Column: 41467_2019_10461_MOESM20_ESM.xlsx-Blatt1-gene_CpG
Caption: Supplemental Data 17
Genes (10): PDE6B, DFFB, PRKAR1B, MGAT2, CCDC152, HEPACAM2, ASCL4, SLC1A4, RASGEF1C, ACTL10

Column: 41467_2019_10461_MOESM20_ESM.xlsx-Blatt1-gene_SNP
Caption: Supplemental Data 17
Genes (13): SLC1A4, PXMP4, CEP104, TNKS, ARL9, VPS50, RPS29, DNAAF5, PCDHB14, GHR, ZNF721, MORF4L1, MAPK9
